Paper: PMC12231819
Source: Rummagene, which extracts columns of genes from supplementary tables. Genes are given as human symbols even where the study used another organism, and not in the table's order.

Column: sj-docx-1-alz-10.1177_13872877251317489.docx-2-Cluster
Genes (6): BGLAP, CALCR, FLT3LG, PC, PNLIP, PTCHD3
